Paper: PMC3141273
Gene lists read by software from the paper's tables and supplementary files (Rummagene). Names were converted to human gene symbols, whatever the organism studied; row order is not kept.

Column: supp_gkr251_nar-00672-met-n-2011-File013.xls-Supplementary_Table_4-Supplementary_Table_4
Caption: Supplementary Data
Genes (177): ABL1 AIFM1 AKT1 APEX1 APOE APP APTX AR ATF2 ATM ATR BAX BCL2 BLM BRCA1 BRCA2 BUB1B BUB3 CCNA2 CDKN2A CEBPA CEBPB CLU CREBBP CTNNB1 E2F1 EEF1A1 EGF EGFR EGR1 EMD EP300 EPOR ERBB2 ERCC2 ERCC3 ERCC5 ERCC6 ERCC8 ESR1 FAS FEN1 FGFR1 FLT1 FOS FOXM1 FOXO1 FOXO3 FOXO4 GHR GHRH GRB2 GSK3B GTF2H2 H2AX HBP1 HDAC1 HDAC2 HDAC3 HESX1 HIF1A HMGB2 HOXB7 HRAS HSF1 HSP90AA1 HSPA1A HSPA1B HSPA8 HSPA9 HTT IGF1 IGF1R IGF2 IL2RG IL7R INS INSR IRS1 IRS2 JAK2 JUN JUND LEP LEPR LMNA LMNB1 LRP2 MAP3K5 MAPK14 MAPK3 MAPK8 MAPK9 MAPT MDM2 MED1 MLH1 MXD1 MXI1 MYC NBN NCOR1 NFKB1 NFKB2 NFKBIA NGF NGFR NR3C1 NRG1 PARP1 PCMT1 PCNA PDGFB PDGFRB PDPK1 PEX5 PIK3CB PIK3R1 PIN1 PLCG2 PML POLA1 POLB POU1F1 PPARA PPP1CA PRDX1 PRKCA PRKCD PRKDC PTEN PTGS2 PTK2 PTK2B PTPN1 PTPN11 RAD51 RAD52 RB1 RELA RET RPA1 S100B SHC1 SIN3A SIRT1 SNCG SP1 SST STAT3 STAT5A STAT5B STK11 SUMO1 TAF1 TBP TCF3 TERF1 TERF2 TERT TFAP2A TGFB1 TOP2B TP53 TP63 TXN UBB UBE2I UCP2 UCP3 VCP VEGFA WRN XPA XRCC5 XRCC6 YWHAZ

Column: supp_gkr251_nar-00672-met-n-2011-File013.xls-Supplementary_Table_4-Unnamed_1
Caption: Supplementary Data
Genes (178): A2M ABL1 AIFM1 AKT1 APEX1 APOE APP AR ATF2 ATM BCL2 BDNF BLM BRCA1 BRCA2 BUB1B CAT CCN2 CCNA2 CEBPA CEBPB CLU CREB1 CREBBP CTNNB1 DDIT3 E2F1 EEF1A1 EEF2 EGF EGFR EGR1 EP300 EPOR ERBB2 ERCC1 ERCC2 ERCC3 ERCC5 ERCC6 ERCC8 ESR1 FAS FEN1 FGFR1 FLT1 FOS FOXM1 FOXO1 FOXO3 FOXO4 GH1 GHR GHRHR GPX1 GRB2 GSK3B GSTP1 GTF2H2 H2AX HDAC1 HDAC2 HDAC3 HIF1A HMGB1 HMGB2 HOXB7 HOXC4 HRAS HSF1 HSP90AA1 HSPA1A HSPA1B HSPA8 HTT IGF1R IGF2 IGFBP3 IL2 IL2RG IL7 IL7R INS INSR IRS1 IRS2 JAK2 JUN JUND LEP LEPR LMNA LMNB1 MAP3K5 MAPK14 MAPK3 MAPK8 MAPT MAX MDM2 MLH1 MTOR MXD1 MYC NBN NCOR1 NFKB1 NFKB2 NFKBIA NGFR NR3C1 PARP1 PCNA PDGFRB PDPK1 PEX5 PIK3R1 PIN1 PLAU PLCG2 PML POLA1 POLD1 PON1 PPARA PPP1CA PRKCA PRKCD PRKDC PROP1 PSEN1 PTEN PTK2 PTK2B PTPN1 PTPN11 RAD51 RAD52 RB1 RELA RET RFC4 RPA1 S100B SHC1 SIN3A SIRT1 SOD1 SP1 SSTR3 STAT3 STAT5A STAT5B STK11 SUMO1 TAF1 TBP TCF3 TERF1 TERF2 TERT TFAP2A TFDP1 TGFB1 TOP1 TOP2A TOP2B TP53 TP63 TXN UBB UBE2I UCHL1 WRN XPA XRCC5 XRCC6 YWHAZ
